Source: Rummagene, which extracts columns of genes from supplementary tables. Genes are given as human symbols even where the study used another organism, and not in the table's order.

Genes (53): ADGRL1, ANKRD6, AQP3, ATL1, ATP6V1G1, CAPN14, CCDC34, CCR2, CCR5, CD27, CD52, CHI3L2, DCTN3, EEPD1, ELAPOR1, EOMES, EPHB6, ETNK2, FAM184A, FANK1, GNG4, GZMK, HES7, HLA-DMA, ICAM5, IFT25, IFT52, ITM2A, KCNMB4, KLF2, KLHDC3, LYPD3, MARCHF9, MDH1B, NDRG2, NMU, OGDHL, PINK1, PLEKHB1, PLXDC1, PRRT1, SIRPG, SLC12A5, SLC27A1, SLC35B2, SLC7A3, SMYD1, SNTA1, TMSB15A, TRAT1, USP2, VAV3, ZNF439
Column: Table_2.xlsx-Cluster_1-genes
Caption: Click here for additional data file

Genes (79): ADAM9, ADAMTSL4, ALDH1L2, ALPK2, ATF5, ATP2A2, C19orf12, CAMK1D, CHMP5, CLMB, COL1A1, COLGALT2, CSF2RB, DDX60, DGKI, DMGDH, DOK4, DPYSL2, EGFL6, EIF2AK2, FCER2, FERMT2, FGFR3, GCH1, GPR35, HELZ2, HERC5, HMSD, HNF1B, IFI44, IFI44L, IFIT1, IFIT3, IL18R1, IL4I1, INHBE, IQCF3, IRF5, IRF7, IRF9, ITPKA, LAMP3, MAP1B, MX1, NBEAL2, NCALD, NEDD9, NEXN, NHSL1, NXPH3, OAS1, OAS2, OAS3, OASL, OPLAH, PAPPA2, PARP12, PARP14, PTGER1, PTPRG, RBMS3, SCARF1, SEMA6A, SERPINA1, SHROOM1, SIPA1L2, SIRT1, STARD8, SYNE3, THBS4, TMEM92, TMPRSS6, TNFAIP2, TNFRSF8, TRIM25, UBE2QL1, USP18, VWA7, ZNRF1
Column: Table_2.xlsx-Cluster_2-genes
Caption: Click here for additional data file

Genes (148): ABI3, ACP5, ADORA3, ADSS2, AIP, AKAP13, ALDH3B1, ANKH, APBB1IP, APOBR, ARHGAP27, ARRB2, ASGR2, ATOSB, ATP6V0D2, BTK, C1orf162, C5AR2, CABLES1, CALHM2, CAMK1, CAPN1, CASS4, CCR2, CD180, CD1D, CD36, CDK19, CEBPD, CERKL, CHSY1, CLEC10A, CNPY3, CORO1B, CXCR4, CYSLTR2, DCXR, DHRS9, DOCK5, DOK2, DPEP2, DSC2, DUSP28, EDNRB, EEIG2, EEPD1, EPS8, FCER1A, FCGR2A, FCGR2C, FCGR3A, FCGRT, FES, GAL3ST4, GIMAP6, GLCCI1, GNGT2, GPCPD1, GPR34, GPRIN3, HGF, HGSNAT, HSPA6, IDH2, IER5L, IFNGR1, IL1R2, IQSEC2, ITGA4, ITGAE, JAML, KCNK6, KCTD12, LINGO3, LPAR5, LPAR6, MAP4K3, MCM5, MCUB, MEF2A, MEF2C, MGAT4A, MRC1, MS4A4A, MS4A6A, MSR1, NAIP, NCF4, NHSL2, NRG1, NUMA1, ODF2, P2RY13, PALD1, PARM1, PDK4, PEAK3, PECAM1, PHOSPHO1, PKIB, PRR5L, PTGFRN, PTPN18, PTPRO, RCBTB2, RERE, RGS12, RGS19, RGS2, RHOB, RNASE6, RNF125, RNF135, SATB1, SCIMP, SDS, SLC16A5, SLC25A19, SLC35D2, SLC37A2, SLC46A2, SLC7A8, SORL1, SPRED1, ST6GAL1, STAB1, STING1, SYK, TACC3, TBCD, THBS3, TK2, TM6SF1, TMCC3, TMEM65, TMIGD3, TMT1A, TNFRSF11A, TNFRSF21, TRAM2, TRAPPC14, TRIM8, TSC22D3, UBE2R2, VSIG4, WIPF1, YWHAH, ZNF503
Column: Table_1.xlsx-Cluster_1-genes
Caption: Click here for additional data file

Genes (367): ABL2, ABTB2, ACAT2, ACSL1, ACVR2A, ADORA2A, AK4, AKR1B1, ALAS1, ALOX15B, AMPD3, ANKRD33B, ANO6, APOL3, AQP9, ARL4A, ARL5B, ARL8B, ASAP1, ATP2B1, ATP6V1A, AZIN1, B4GALNT2, B4GALT1, B4GALT5, BCL2A1, BCL6, BID, BIRC3, BMAL2, BTG1, BTG3, C1QTNF1, C1orf122, CA2, CAMKK2, CCL20, CCL3, CCL4, CCL4L2, CCM2L, CD40, CD48, CD80, CD82, CD83, CDC42EP2, CDC42EP3, CDK6, CEACAM19, CELF1, CFLAR, CHST11, CHST2, CLIC2, CLIC4, CLIP2, CNBD1, CNOT9, COXFA4L3, CREB1, CREB3, CRYBG1, CS, CSRP2, CSTA, CXCL8, CXorf65, CYB561A3, CYB5A, CYBA, CYC1, CYLD, CYP21A2, CYRIA, DBI, DCUN1D3, DDB1, DENND3, DENND5A, DEPP1, DGAT2, DLD, DNAJB11, DNTTIP2, DPYSL2, DRAM1, DUSP16, DUSP8, DYNLT3, EAF1, ECE1, EDEM1, EDN1, EFHC1, EHD1, EHD4, EIF1B, ELK1, ELOA, ELOVL5, EPB41L2, EPM2AIP1, EPOP, ERN1, ETS2, EYA3, FEZ1, FKBP5, FKTN, FLT1, FOSL2, FPR2, FSCN1, FTH1, FYN, G0S2, G3BP1, GABPB1, GCH1, GGH, GJA3, GJB2, GLA, GNG2, GORAB, GPBP1, GPR108, GPR132, GPR141, GPX3, GRAMD1A, GRINA, GYPC, GYS1, HCAR2, HCAR3, HDGF, HEY1, HIVEP1, HIVEP3, HNRNPC, HSPA13, ICOSLG, IFNAR2, IFNGR2, IFT57, IKBKE, IL10RA, IL18, IL1A, IL1B, IL6, IL7, INHBA, IRAK2, IRAK3, ITGB2, ITGB8, ITPRIP, JAG1, KCNJ2, KCNK5, KCNN4, KDM6B, KYNU, LAMB3, LCP1, LCP2, LHFPL6, LIMK2, LONRF1, LPCAT1, LRP12, LRRC8B, LRRFIP2, LSS, LYPD3, MACC1, MAD2L2, MAMLD1, MAOA, MAP2K3, MARCKS, MCRIP2, MCTP1, MET, MFSD2A, MIS18A, MPZL1, MRPS24, MSANTD3, MTF1, MTFR1, MTMR14, MTMR2, N4BP3, NAF1, NBN, NBPF10, NBPF14, NBPF15, NBPF19, NBPF8, NBPF9, NDUFV2, NEBL, NEDD4L, NEMP1, NFATC1, NFE2L3, NFKB1, NFKB2, NFKBIA, NFKBIZ, NID1, NINJ1, NIT2, NLRP3, NOC3L, NOL4L, NOTCH2, NUP58, OAZ2, OR2L2, OR8A1, OSGIN2, P4HA1, PDCD5, PDE4B, PDE4DIP, PDE6H, PDSS1, PEDS1, PIK3AP1, PIM3, PLAC8, PLAGL2, PLEK, PLEKHM3, PLXNA1, PM20D2, PNKD, PNRC1, POGLUT1, PPA1, PPP1R15A, PPP3CC, PPP4R4, PSMA6, PTAFR, PTGER2, PTGER4, PTPN1, PTPRJ, RAB13, RAB8B, RALGAPA2, RASSF4, RBBP9, REL, RELA, RHBDF2, RHOF, RILPL2, RIPK2, RNF141, RNF144B, RNF175, RUBCNL, SAMD14, SAMSN1, SAMTOR, SCARF1, SCN1B, SDC4, SEC22B, SEC24A, SEMA4A, SERPINB1, SERPINB2, SERPINB9, SERTAD2, SFR1, SGPP2, SH2D3A, SINHCAF, SLAMF7, SLC1A3, SLC1A6, SLC25A12, SLC2A6, SLC35E3, SLC39A13, SLC39A8, SLC43A3, SLC9A4, SLC9A9, SMCO4, SMPD2, SNX10, SOCS3, SOD2, SPRED2, SQLE, SQOR, SRD5A1, SRGN, SRI, ST3GAL1, ST3GAL4, STARD10, STARD3NL, STEAP4, STK26, SUSD6, TAB3, TANK, TBC1D2B, TBC1D30, TBC1D9, TCF7L2, TGIF2, TGS1, TIFA, TJP2, TLE1, TLR2, TMEM132A, TMEM138, TMEM165, TMEM88, TNFAIP2, TNFAIP3, TNFAIP6, TNFAIP8, TNFRSF10B, TNFRSF9, TNFSF14, TNFSF15, TNIP1, TP53BP2, TPRA1, TRAF1, TRIP10, TRPA1, UPB1, USP12, USP13, USP49, UXS1, VAV1, VILL, VOPP1, VSIG10, VWA5A, WNK2, WTAP, XBP1, XKR4, YRDC, YTHDF3, ZC3H12A, ZC3H12C, ZMIZ2, ZNF697, ZSWIM4
Column: Table_1.xlsx-Cluster_2-genes
Caption: Click here for additional data file

Genes (133): ABCA7, ABHD15, ABHD8, ACAP1, ACSS2, ADCK5, AKNA, ANKRD13D, ANKZF1, ANO8, ARHGAP19, ARID3B, ATP2B4, AUH, BMF, BORCS6, C1orf35, CALCOCO1, CASP2, CC2D1A, CD302, CDIPT, CDK2AP2, CLDN7, CMTM1, CORO1A, CTC1, CX3CR1, DGAT1, EHMT2, EPOR, ESYT1, FAM78A, FLI1, GSTK1, HABP4, HACD4, HDAC5, HDDC3, HERC2, HMGB2, HRH2, IMPA2, IRF3, JMJD7-PLA2G4B, KCNQ1, KIFC2, KLHL17, LAMTOR2, LDB1, LRP1, LSM4, LZTS2, MAML3, MBNL2, MEF2D, MEN1, MIMS2, MPC1, MPC2, MPST, MPZL3, MRI1, MRPL34, MXI1, MYCL, NAA40, NAPRT, NATD1, NCKAP5L, NCKIPSD, NHERF1, NUP210, OPRL1, ORAI3, ORMDL3, PAQR4, PDK3, PEX1, PHF12, PHKG2, PIGS, PINK1, PLCD3, PLD3, PLSCR3, POLD1, PORCN, PPOX, PPP1R13L, PPP1R26, PRR12, PSTPIP1, PTK2B, PYGL, PYGO2, RAB11FIP1, RAB3D, RASSF1, RASSF7, RHOT1, RNF168, RNF44, ROGDI, RRAS, RRM2B, RUSC1, SH3GLB2, SHPK, SLC12A9, SLC26A6, SLX1A, SOX12, SPINT2, STX10, THYN1, TIMP2, TMEM102, TMEM107, TMEM218, TP53I13, TPCN1, TRPV1, TTC13, TUT4, USP35, VPS26B, WDFY2, WIPI2, YIF1B, ZMYM3, ZNF700, ZNF768
Column: Table_1.xlsx-Cluster_3-genes
Caption: Click here for additional data file

Genes (286): ABCF1, ACOD1, ACP2, ACSL5, ADAM17, ADAMDEC1, ADCY9, ADGRE1, ADM, AGTRAP, AHR, AIFM2, AKT1S1, AMZ1, ANKDD1A, ANKRD1, ANKRD66, ANXA7, AP1S2, APBA3, ARHGAP31, ARRDC4, ARSB, ATP2C1, ATP6V1E2, ATXN1, B2M, BEST1, CAMK1G, CAVIN4, CCL22, CCL23, CCL5, CCRL2, CD274, CD44, CD58, CENPU, CEP83, CHMP4B, CHP2, CIMIP5, CLEC4E, COL17A1, CRACD, CREBL2, CRIM1, CSF2RA, CSF2RB, CSKMT, CUL4A, CXCL5, CYB5D1, CYBB, CYP27A1, CYTH1, DLGAP3, DMXL2, DNAAF1, DNAJB6, DOT1L, DUSP2, E2F3, EBI3, EEF1AKMT3, ELOVL7, EML4, ENTPD7, EREG, ESPL1, ETV3, ETV3L, F3, FAM186B, FCAR, FGR, FMNL3, FNDC3B, FOSL1, GCKR, GCLM, GLS, GPAT4, GPR107, GPR137B, GPR35, GPR68, GPR84, GSAP, GSR, HCK, HIVEP2, HLA-DRA, HMGCS1, HS3ST3B1, HS6ST1, ICAM1, IGSF6, IL18BP, IL2RA, IL2RG, IL4I1, IL7R, INF2, INTU, IRGQ, KANK1, KCNN1, KMO, KPNB1, LAMP3, LPAR1, LPXN, LRP8, LRRC32, LYN, LYRM4, MAFF, MAFG, MAP1LC3A, MAPK6, MCOLN2, ME1, MED13, MEI1, METTL1, MGLL, MINPP1, MLLT6, MMP14, MMP9, MREG, MSC, MTHFD2, NAB1, NAMPT, NCF1, NCR3LG1, NFAT5, NFE2L2, NFKBIB, NIBAN1, NPLOC4, NQO1, NRP2, NSUN3, NUP62, NXT2, OR5AS1, OR5B21, OSBPL6, OSGIN1, OTUD4, P2RX4, PCID2, PDE7A, PDLIM5, PEAK1, PFKFB3, PGD, PILRA, PITPNB, PLA2G7, PLAUR, PLCL1, PLEKHF2, PNPLA1, POU2F2, PPP1R15B, PPP1R18, PRDX1, PROZ, PRPF40B, PRR16, PSD3, PSEN1, PSMA1, PSMA3, PSMD11, PSTPIP2, PTGIR, PTGR1, PTPN12, PTPRE, PTX3, PVR, RAB10, RAB39A, RAB5A, RAP2C, RAPGEF1, RASGEF1B, RASGRP1, RASSF5, RELB, RFFL, RFTN1, RHOQ, RHOU, RIN2, RIOX1, RIPOR3, RIT1, RNF145, RNF19B, RPA4, RPGR, RRP15, S100A12, SDF4, SERPINA1, SGTB, SLC11A2, SLC15A3, SLC30A4, SLC3A2, SLC41A2, SLC6A6, SLC7A11, SLC7A7, SLC9A8, SLCO3A1, SLCO5A1, SMAD3, SMG9, SNN, SNX9, SPAG9, SPATA31G1, SPATC1, SPG21, SQSTM1, SRC, SRGAP3, SRXN1, STK17A, STX11, SYNPO2, TAB2, TAF4B, TALDO1, TAPBP, TBC1D12, TBC1D17, TDP2, TFEC, TFPI2, THBS1, TLK1, TMC2, TMEM255A, TMOD1, TNF, TNFRSF18, TNFRSF4, TNIP2, TNIP3, TNNT2, TNS3, TPM4, TRA2B, TRAF2, TRAF3, TRIM16, TRIM36, TRPM2, TTLL4, TXLNB, TXN, TXNRD1, UBC, UBE2E1, UBE2E2, UBE2Z, UBTD2, UGCG, URGCP, VPS37C, WDR11, WFDC1, WNT5A, ZBTB10, ZC3H12B, ZFHX2, ZHX2, ZNF786
Column: Table_1.xlsx-Cluster_4-genes
Caption: Click here for additional data file

Genes (179): ADAMTSL4, AGAP9, ALOX5, AMPD2, ARHGAP9, ARHGEF6, ARMC7, ARPIN, ASGR1, ATG4C, ATM, ATOSA, C11orf21, C2CD2L, CALM2, CARD9, CASP8, CAT, CBFA2T3, CCDC112, CCDC28A, CD300A, CD300LB, CD300LF, CD86, CDK5, CDKN1C, CEBPA, CELF2, CIAO2A, CILK1, CISH, CKAP2, CKLF, CLEC2B, CRIP3, CTDSP1, DAGLB, DBP, DDAH2, DDRGK1, DEF6, DGKA, DGKE, DNAJC13, DOK1, EAPP, EVI2B, FAM53B, FGD4, FOXO1, FRAT1, FRAT2, GCNT1, GIMAP4, GPBAR1, GRK2, HEXA, HEXB, HHEX, HLA-DMB, HSD17B11, HSPBAP1, INPP4A, INPP5D, IPCEF1, ITGB7, ITM2B, JUND, KIAA1614, KLHDC3, LAT2, LDLRAP1, LIMD1, LMO2, LOXL3, LRP5, LSP1, LYL1, MAN2A2, MAP3K1, MAP3K14, MAP3K3, MARCHF1, MBP, MBTD1, METTL17, MFNG, MIF4GD, MINDY1, MIS18BP1, MLXIP, MNDA, MPZL2, MTX1, MXD4, MYO18A, NHLRC3, NLRP1, NLRP12, NNT, NUAK2, NUDT16, OGFRL1, OTULINL, PAFAH2, PCMTD2, PDP1, PELI2, PFKFB4, PHTF2, PLA2G15, PLCB2, PNPLA2, PNPLA6, POLR3GL, PRAM1, PROC, PSRC1, PTPN22, RAB11FIP4, RAB37, RAP2A, RBP7, REEP4, RGS14, RGS18, RIN1, RNF166, S100A4, S1PR4, SCAMP4, SCRN2, SECTM1, SELPLG, SHB, SIGLEC7, SKI, SLC22A15, SLC35A1, SLC46A3, SNX30, SORT1, SSBP4, SSH3, STK32C, STX6, SULF2, SULT1A3, TESK2, TIMELESS, TLR6, TMEM134, TMEM86A, TMEM94, TMTC4, TNFSF13, TRERF1, TRIM62, TTC7A, TUBA1A, USP21, VAMP8, VIPR1, VSIR, YPEL3, ZBTB18, ZBTB4, ZBTB47, ZBTB7B, ZFP36L2, ZFYVE19, ZNF219, ZNF385A, ZNF395, ZNF467, ZNF524, ZNF652, ZNF740
Column: Table_1.xlsx-Cluster_5-genes
Caption: Click here for additional data file

Paper: PMC9111747
